Paper: PMC13581598 (part 14 of 15)
Gene lists read by software from the paper's tables and supplementary files (Rummagene). Names were converted to human gene symbols, whatever the organism studied; row order is not kept.

Column: 41586_2026_10877_MOESM15_ESM.xlsx-Heterochronic_-_Old-Unnamed_46
Genes (1661): AAMDC, AASDH, AASS, ABCA1, ABCD3, ABCE1, ABCF1, ABL2, ABRACL, ACAA1, ACAA2, ACADM, ACBD5, ACLY, ACP1, ACTG1, ACTL6A, ACTN1, ACVR1, ADAM10, ADAM9, ADAR, ADD1, ADGRA3, ADGRV1, ADH5, ADI1, ADIPOR2, ADISSP, ADK, ADSL, AGFG1, AGO1, AGO2, AGO3, AGPAT5, AGPS, AHCY, AHCYL1, AHDC1, AIDA, AIF1L, AK3, AK6, AKAP12, AKAP13, AKIRIN2, AKR7A2, AKT1, ALDH3A2, ALDH6A1, ALDH9A1, ALKBH7, AMOTL1, ANAPC16, ANGPTL1, ANKHD1, ANKRD44, ANTXR1, ANXA2, ANXA5, ANXA6, AOPEP, AP1G1, AP1S2, AP3B1, APCDD1, APEX1, APIP, APOOL, APPBP2, APRT, ARCN1, ARFGAP3, ARHGAP18, ARHGAP5, ARHGEF9, ARID1A, ARID1B, ARID2, ARID5B, ARIH1, ARIH2, ARL2BP, ARL3, ARL5A, ARL6IP4, ARLN, ARMC10, ARX, ASAH1, ASAP1, ASAP2, ASB3, ASCL1, ASPH, ASPSCR1, ATG13, ATIC, ATM, ATN1, ATP11A, ATP1A1, ATP1A2, ATP1B2, ATP1B3, ATP2A2, ATP2B4, ATP2C1, ATP5MC2, ATP6V0E1, ATP6V1H, ATRAID, ATXN10, AUP1, AXIN2, B2M, B3GALNT2, B3GALT6, B3GAT2, B3GAT3, BAG5, BAMBI, BAX, BAZ1A, BBS1, BBX, BCCIP, BCL11A, BCL7C, BCLAF1, BCOR, BDH2, BIRC6, BKGD, BLMH, BLTP1, BLTP2, BMP7, BMPR1A, BMPR2, BOC, BOD1, BORCS7, BPTF, BRD10, BRD2, BRD4, BRD7, BRD8, BRD9, BRMS1L, BRWD1, BSG, BTBD7, BTF3, BTG1, BTG2, BUD23, C15orf40, C19orf25, C1GALT1, C1QL1, C1orf122, C1orf35, C6orf89, C8orf76, CACNG4, CACUL1, CADPS, CALCOCO1, CALD1, CALR, CALU, CAMTA1, CAND1, CANX, CASC3, CASK, CASP8AP2, CAV1, CBL, CBR4, CBX4, CBX6, CCDC14, CCDC25, CCDC43, CCDC47, CCDC59, CCDC6, CCDC66, CCDC85B, CCNC, CCND2, CCNK, CCNL1, CCNY, CCPG1, CCS, CCSER2, CCT4, CCZ1, CD164, CD2BP2, CD81, CD9, CD99, CDC123, CDC26, CDC37, CDC42BPB, CDC42EP4, CDC50A, CDC73, CDCA7, CDH2, CDK12, CDK16, CDK19, CDK2AP1, CDK4, CDK6, CDKAL1, CDKN1B, CDON, CDYL, CEBPZ, CELSR1, CELSR2, CEND1, CENPX, CEP350, CEP95, CERS6, CERT1, CES2, CFAP298, CFAP36, CFAP97, CHCHD3, CHD1, CHD4, CHD7, CHD9, CHID1, CHMP2B, CHPT1, CHST10, CHURC1, CIAO1, CIB1, CIBAR1, CIRBP, CISD1, CKAP4, CKB, CKLF, CLASP1, CLIP3, CLMB, CLNS1A, CLSTN1, CLU, CMBL, CMC1, CMTM6, CNBP, CNOT1, CNP, CNPY2, CNPY3, CNTFR, CNTLN, COA5, COL11A1, COL4A6, COMMD10, COMMD6, COMT, COPB2, COPS9, COQ4, COQ9, CORO1B, COX14, CPLANE1, CPNE1, CPNE3, CPSF3, CPSF6, CPSF7, CREBRF, CRIPT, CRLS1, CRYZL1, CS, CSAD, CSNK1D, CSNK2A1, CSNK2A2, CSPG5, CST3, CSTB, CSTPP1, CTBP1, CTDSP1, CTNNA1, CTNNA2, CTNNBL1, CTNND1, CTNND2, CTSD, CUL1, CUL3, CUTA, CUX1, CWC25, CWC27, CXCL14, CXXC5, CYB5A, CYBA, CYFIP1, DAAM2, DACH1, DALRD3, DAP3, DARS1, DAXX, DAZAP2, DBI, DBN1, DBNDD2, DBP, DCAF13, DCAF5, DCAF8, DCAKD, DCHS1, DCUN1D1, DDOST, DDR1, DDX17, DDX27, DDX42, DDX50, DDX52, DECR1, DENND10, DENND11, DENND2B, DENND5A, DESI2, DFFA, DHRS3, DHX30, DHX33, DHX9, DIDO1, DIP2B, DIPK1B, DIS3, DIXDC1, DKK3, DLG1, DLG5, DMRTA2, DMWD, DNAJB11, DNAJB14, DNAJC1, DNAJC19, DNAJC3, DNAJC4, DNAJC7, DNPH1, DNTTIP1, DOCK7, DOK5, DPF2, DPP7, DPY19L3, DRG1, DTWD1, DUSP11, DYRK1A, DYRK2, EAPP, EBNA1BP2, EBPL, ECEL1, ECH1, ECI2, EEA1, EEF1A1, EEF1D, EEF1G, EEF2, EFHD1, EFTUD2, EGR1, EID1, EID2, EIF1AY, EIF2A, EIF2AK2, EIF2S1, EIF2S3, EIF3A, EIF3D, EIF3E, EIF3F, EIF3G, EIF3H, EIF3J, EIF4A2, EIF4B, EIF4G1, EIF4G3, EIF4H, EIF5B, ELAVL1, ELOA, ELP4, EMC3, EMC8, EMID1, EMX2, ENDOV, EP300, EPC2, EPHB1, EPN2, ERBIN, ERCC1, ERCC6L2, ERGIC3, ESF1, ETFA, ETFRF1, EXOC1, EXOC3, EXOC7, EXOSC4, EXOSC5, EZR, F2R, F3, FABP5, FADS2, FAM107B, FAM162A, FAM171B, FAM3C, FASTK, FAT1, FAT4, FAU, FBL, FBLN1, FBXO21, FBXO22, FBXW5, FBXW7, FDX2, FEM1B, FEZF2, FGD4, FGFR1, FGFR1OP2, FILIP1, FLNA, FMC1, FMR1, FNBP4, FNDC3A, FNTA, FOS, FOXP1, FRMD4A, FRYL, FSAF1, FSCN1, FSIP2, FSTL1, FUT8, FUT9, FYRD1, FYTTD1, FZD2, FZD3, G3BP1, GAB1, GADD45A, GALNT1, GALNT11, GANAB, GAR1, GART, GATAD1, GATAD2B, GCDH, GCSH, GDF11, GFAP, GFUS, GINM1, GJC1, GLCCI1, GLG1, GLI3, GLUL, GLYR1, GMCL1, GMEB1, GMFB, GMPR2, GNA13, GNAI2, GNG11, GNL1, GNL3, GNPDA1, GNPTAB, GOLGA2, GOLGA4, GOLGB1, GOLIM4, GOLM1, GORASP2, GOSR1, GOSR2, GPATCH2L, GPATCH8, GPBP1, GPC4, GPC6, GPI, GPM6B, GPS1, GRHPR, GRINA, GRIPAP1, GRN, GRPEL1, GSK3B, GSN, GSPT1, GSPT2, GSTO1, GSTP1, GTF2F2, GTF2H3, GTF2I, GTPBP4, GTPBP6, H1-0, H1-2, H2AC25, HABP4, HADHA, HADHB, HAUS1, HDAC1, HDDC2, HDGF, HDHD5, HDLBP, HEBP1, HEG1, HELZ, HES1, HES5, HEXA, HEY1, HIGD2A, HIKESHI, HINT2, HIPK2, HK1, HLA-A, HLA-C, HLA-E, HLTF, HMG20B, HMGN3, HNRNPC, HNRNPF, HNRNPH3, HNRNPK, HNRNPM, HNRNPU, HSD11B1L, HSD17B12, HSD17B4, HSDL2, HSP90B1, HSPA5, HSPB1, HYAL2, HYI, IARS2, ICE1, ICE2, ID1, ID2, ID3, ID4, IDH3G, IER2, IER5, IER5L, IFI27L2, IFI44L, IFI6, IFT20, IFT38, IFT43, IFT52, IFT57, IFT81, IGBP1, IGFBP4, IK, IMPDH2, ING3, INHBB, INTU, IPO5, IPO7, IPO9, IQGAP1, IQGAP2, IRF2BP2, ISCA2, IST1, ITFG1, ITGB1, ITM2B, ITPA, IVD, IVNS1ABP, JAGN1, JAM3, JKAMP, JMJD8, JTB, JUNB, KARS1, KAT6B, KAT7, KCTD20, KCTD6, KDELR1, KDM1A, KDM2A, KDM3B, KDM5A, KHSRP, KLF13, KLF3, KLHL23, KLHL24, KLHL42, KLHL9, KMT2C, KMT2E, KMT5A, KMT5B, KPNA6, KRR1, KTN1, LAMP1, LAMP2, LAMTOR1, LAMTOR3, LAMTOR4, LAPTM4B, LARP7, LCORL, LDHB, LEF1, LENG8, LGALS3, LGALS3BP, LHX2, LIMA1, LIMCH1, LITAF, LIX1, LIX1L, LMAN1, LMBRD1, LMO2, LOXL1, LPCAT1, LRIG1, LRP1, LRP4, LRP6, LRPAP1, LRPPRC, LRRC3B, LRRC41, LRRC58, LRRC8A, LRRN1, LRRTM2, LSAMP, LSM14A, LSM14B, LTA4H, LTAP1, LTBP1, LTBP3, LTBP4, LTV1, LUZP1, LYPLA1, LYRM4, MACF1, MACROH2A2, MAF1, MAGED2, MAGI1, MAGI2, MAGI3, MAGOH, MALT1, MANBAL, MANF, MAP3K12, MAP3K2, MAP9, MAPK1IP1L, MAT2A, MBD5, MBIP, MCFD2, MCL1, MDFI, MDK, MDM2, MDM4, ME2, MEA1, MED1, MED11, MED13L, MED19, MED28, MED4, MED6, MEGF10, MEGF9, METRNL, METTL23, METTL2A, METTL6, METTL9, MFAP1, MGLL, MGMT, MIA3, MICU2, MIMS2, MINDY2, MKLN1, MLC1, MLEC, MMADHC, MOB1A, MORN2, MPDZ, MPPED2, MPST, MRPL1, MRPL11, MRPL14, MRPL16, MRPL2, MRPL22, MRPL32, MRPL38, MRPL4, MRPL43, MRPL45, MRPL50, MRPL9, MRPS12, MRPS14, MRPS18B, MRPS25, MRPS27, MRPS28, MRPS33, MRPS6, MRTO4, MSI1, MSI2, MSN, MSRB2, MSX1, MSX2, MT-ATP6, MT-ATP8, MT-CO1, MT-CO2, MT-CO3, MT-CYB, MT-ND1, MT-ND3, MT2A, MTA1, MTERF4, MTHFD2L, MTLN, MTPN, MVB12A, MXD4, MXRA7, MYCN, MYEF2, MYG1, MYL12A, MYO10, N4BP1, N4BP2L2, NAA15, NAA38, NAA50, NACA, NAP1L1, NAPG, NAT14, NAV2, NBDY, NBEAL1, NBR1, NCALD, NCAN, NCBP2, NCBP2AS2, NCBP3, NCK1, NDN, NDUFA10, NDUFA7, NDUFA9, NDUFB5, NDUFS1, NDUFS3, NDUFV3, NEDD1, NEMF, NENF, NES, NEUROG2, NF1, NFE2L2, NFIA, NFIC, NFIX, NFU1, NFYB, NHLRC3, NIFK, NINJ1, NIP7, NIPSNAP1, NIPSNAP2, NIT2, NKAIN3, NKAIN4, NKD1, NKIRAS2, NME3, NME4, NOC2L, NOC3L, NOL11, NOL7, NOL8, NONO, NOP53, NOS1AP, NOTCH1, NOTCH2, NPC2, NPEPPS, NPM1, NPRL3, NR2E1, NRARP, NRCAM, NRIP1, NSA2, NSRP1, NT5C, NT5C3B, NTNG2, NTPCR, NUBP2, NUCB1, NUCLEOLIN, NUDC, NUDT2, NUDT4, NUP214, NUP62, NXN, OAF, OARD1, OGFR, ORMDL1, OSBPL9, OST4, OSTC, OTUB1, OTX1, OXLD1, OXR1, P4HB, PAAF1, PABPC1, PABPC4, PACS1, PACS2, PAG1, PAICS, PALLD, PAM16, PAPOLA, PAQR4, PARL, PARVA, PAX6, PAXBP1, PBX1, PCBD1, PCBP2, PCDH8, PCDHB2, PCGF5, PCID2, PCMTD1, PCMTD2, PCNX4, PDCD6, PDCD6IP, PDCL3, PDHB, PDK2, PDLIM2, PDLIM4, PDP1, PDZRN3, PEA15, PEF1, PELP1, PEX39, PFDN5, PFKL, PFN2, PGAP1, PGLS, PGRMC2, PHACTR1, PHB2, PHC2, PHF3, PHGDH, PHKB, PHLDA1, PHLPP1, PHYHIPL, PHYKPL, PICALM, PIGQ, PKIG, PKN2, PLAGL1, PLCB1, PLCE1, PLGRKT, PLIN2, PLIN3, PLPP3, PMEPA1, PMF1, PMP2, PMPCB, PNISR, PNMA2, PNN, PNRC1, PNRC2, POLR1D, POLR1H, POLR2G, POLR2H, POMGNT1, PON2, POU2F1, POU3F2, PPA2, PPCS, PPFIA1, PPIB, PPID, PPP1CB, PPP1R10, PPP1R11, PPP1R8, PQBP1, PRDX4, PRDX6, PRELID3B, PREPL, PREX1, PREX2, PRKAG1, PRKDC, PRNP, PRPF38A, PRPF4, PRRT2, PRSS23, PSAP, PSAT1, PSD3, PSENEN, PSMB4, PSMD3, PSMD4, PSMD6, PSMD9, PSME1, PSME2, PSME3IP1, PSMG2, PSRC1, PTAR1, PTBP1, PTBP3, PTCD3, PTGFRN, PTGR3, PTK2, PTN, PTPN12, PTPRA, PTPRG, PTPRZ1, PTTG1IP, PUM1, PURB, PWP1, PXMP2, QKI, QPRT, QRICH1, RAB11FIP2, RAB13, RAB18, RAB1B, RAB21, RAB3B, RAB9A, RABGAP1, RACK1, RAD50, RALGAPA2, RALY, RAP1B, RARS1, RASAL2, RBCK1, RBFA, RBIS, RBM10, RBM26, RBM27, RBM28, RBM33, RBMX, RBP1, RBPJ, RC3H2, RCC2, RCN1, RCN2, RDH11, RDX, REEP3, REPIN1, REPS1, RER1, RERE, REST, RETREG1, RETREG2, REV1, REV3L, REX1BD, REXO2, RFXANK, RGS12, RHOA, RHOC, RHOQ, RHOT1, RIDA, RNASEH2B, RNASEH2C, RNF10, RNF114, RNF115, RNF40, RNF7, ROCK1, ROCK2, ROMO1, RPL10, RPL10A, RPL11, RPL12, RPL13, RPL13A, RPL14, RPL15, RPL17, RPL18, RPL18A, RPL19, RPL21, RPL22, RPL22L1, RPL23, RPL23A, RPL24, RPL26, RPL26L1, RPL27, RPL27A, RPL28, RPL29, RPL3, RPL30, RPL31, RPL32, RPL34, RPL35, RPL35A, RPL36, RPL36A, RPL37, RPL37A, RPL39, RPL4, RPL41, RPL5, RPL6, RPL7, RPL7A, RPL8, RPL9, RPLP0, RPLP1, RPLP2, RPN2, RPRD1A, RPS10, RPS11, RPS12, RPS13, RPS14, RPS15, RPS15A, RPS16, RPS17, RPS18, RPS19, RPS2, RPS20, RPS21, RPS23, RPS24, RPS25, RPS27, RPS27A, RPS27L, RPS28, RPS29, RPS3, RPS3A, RPS4X, RPS4Y1, RPS5, RPS6, RPS6KA5, RPS6KB2, RPS7, RPS8, RPS9, RPSA, RRAGB, RRM1, RRP15, RRP1B, RSF1, RSL1D1, RSPRY1, RSRC2, RTCB, RUVBL1, RUVBL2, RXRA, SACM1L, SACS, SAFB, SAFB2, SALL1, SAMD4B, SAMM50, SAR1A, SART1, SAT1, SCAF11, SCCPDH, SCO1, SCP2, SCRN1, SDAD1, SDCCAG8, SDHAF2, SDHB, SDR39U1, SEC14L1, SEC61A1, SEL1L3, SELENOF, SELENON, SELENOP, SEM1, SEMA6A, SEPTIN11, SEPTIN2, SEPTIN9, SERBP1, SERF2, SERP1, SERPINE2, SESN3, SETBP1, SETX, SEZ6L, SF1, SF3A3, SF3B1, SF3B3, SF3B4, SF3B5, SFRP1, SFT2D1, SFT2D2, SFXN5, SH3BGRL, SH3GLB1, SH3PXD2A, SHROOM3, SINHCAF, SIPA1L2, SIVA1, SKIC3, SKIC8, SLAIN1, SLC16A1, SLC16A9, SLC1A3, SLC22A23, SLC25A3, SLC25A36, SLC25A37, SLC25A6, SLC30A9, SLC35F1, SLC35H1, SLC38A2, SLC39A6, SLC4A7, SLC5A3, SLC6A8, SLC71A1, SLC75A1, SLX9, SMAD1, SMAD2, SMAD4, SMAD5, SMAD9, SMAP1, SMARCA1, SMARCAD1, SMARCC1, SMARCC2, SMARCE1, SMC5, SMIM12, SMIM19, SMIM20, SMIM26, SMIM30, SMIM8, SMU1, SNAPC3, SNAPC5, SNAPIN, SNCAIP, SNRNP200, SNRNP35, SNRPA, SNRPD2, SNRPD3, SNRPE, SNX1, SNX13, SNX17, SNX27, SNX3, SOCS2, SORBS1, SORT1, SOX1, SOX2, SOX5, SOX6, SOX9, SP1, SPAG16, SPARC, SPART, SPATC1L, SPATS2L, SPCS2, SPCS3, SPG11, SPG21, SPG7, SPPL3, SPTSSA, SREK1, SRFBP1, SRGAP3, SRI, SRP14, SRP72, SRSF1, SRSF4, SRSF5, SRSF6, SRSF8, SRSF9, SSB, SSBP1, SSBP2, SSR2, SSR3, SSR4, SSRP1, ST13, ST7L, STAG2, STARD7, STAT3, STIM2, STIP1, STK24, STK4, STMP1, STOML2, STON2, STOX2, STX4, STX6, SUDS3, SUPT16H, SUPT4H1, SUPT6H, SURF1, SVIL, SWI5, SYF2, SYNE2, SYNJ2BP, SYNM, SYPL1, TAF15, TAF1D, TAF7, TAFA5, TARS1, TASOR, TATDN1, TAX1BP1, TBC1D7, TBCK, TBL1XR1, TCEA2, TCEAL1, TCEAL8, TCEAL9, TCF25, TCF3, TCIM, TCTN1, TCTN3, TEAD1, TENM4, TERF1, TET1, TFAM, TFAP2C, TFDP1, TFDP2, TFG, TGFB1I1, TGIF1, TGIF2, TGS1, THAP12, THSD1, THUMPD1, THUMPD2, THUMPD3, TIA1, TIMCC, TIMM22, TIMM9, TIMP2, TIPARP, TJP1, TLE1, TLK1, TM2D1, TM7SF2, TM9SF3, TMBIM4, TMCO1, TMED10, TMED3, TMED7, TMEM101, TMEM106B, TMEM106C, TMEM108, TMEM123, TMEM131, TMEM132B, TMEM134, TMEM147, TMEM14C, TMEM165, TMEM170A, TMEM179B, TMEM223, TMEM230, TMEM256, TMEM258, TMEM50B, TMEM59, TMEM91, TMTC4, TMX4, TNC, TNFRSF19, TNKS2, TNPO1, TNPO2, TNPO3, TNRC18, TOMM6, TOMM7, TOP1, TOP2B, TOPORS, TOR1AIP2, TOX3, TOX4, TP53BP1, TP53I3, TP53RK, TPGS1, TPR, TPRKB, TPT1, TRA2B, TRAP1, TRAPPC12, TRAPPC6A, TRIM13, TRIM27, TRIM33, TRIM5, TRIM9, TRIP11, TRPS1, TRRAP, TRUB2, TSC22D1, TSC22D4, TSLIG3A, TSPAN3, TSPAN6, TSPAN7, TSPYL1, TTC17, TTC19, TTF1, TTLL1, TTYH1, TUFM, TUG1, TULP3, TUSC3, TUT4, TWF1, TXN2, TXNDC12, TXNIP, TXNL1, TXNRD1, UBA1, UBA52, UBAC1, UBAP2, UBAP2L, UBB, UBE2D3, UBE2E1, UBE2G1, UBE2G2, UBE2V1, UBTF, UBXN1, UBXN2A, UBXN4, UBXN7, UFC1, UFSP2, UGP2, UNC5B, UPF3A, UQCC3, UQCC6, UQCRB, URM1, UROD, UROS, USE1, USP1, USP10, USP34, USP47, USP5, USP8, USP9X, UST, UTP18, UTP3, UTP6, UXT, VCAN, VCP, VEZF1, VGLL4, VHL, VIM, VPS13C, VPS26A, VPS36, VPS41, VPS4A, VPS51, WAC, WASF2, WASL, WBP2, WBP4, WDR18, WDR46, WDR73, WIPF2, WNK1, WSCD1, XPA, XPO1, XPOT, XPR1, XRN1, YBX3, YIF1A, YIPF4, YKT6, YLPM1, YPEL3, YTHDC1, YTHDF2, ZBED3, ZBTB1, ZBTB20, ZBTB35, ZBTB44, ZC3H14, ZEB1, ZFAND3, ZFAND5, ZFHX4, ZFP36L1, ZFP36L2, ZFP82, ZFPM1, ZFR, ZFTA, ZFTRAF1, ZHX1, ZIC2, ZIC5, ZMPSTE24, ZMYM2, ZMYM4, ZMYND11, ZMYND8, ZNF106, ZNF12, ZNF148, ZNF197, ZNF207, ZNF219, ZNF22, ZNF24, ZNF254, ZNF260, ZNF302, ZNF358, ZNF462, ZNF532, ZNF536, ZNF592, ZNF593, ZNF605, ZNF609, ZNF638, ZNF664, ZNF771, ZNHIT3, ZNRF3, ZPR1, ZRANB2, ZSCAN18

Column: 41586_2026_10877_MOESM15_ESM.xlsx-Heterochronic_-_Young-Unnamed_6
Genes (934): AAMDC, AAMP, ABCE1, ABCF1, ABT1, ACAA2, ACAT2, ACIN1, ACOT13, ACTL6A, ACTN1, ADAMTS6, ADH5, ADSL, AHCY, AHI1, AK2, AKAP12, ALDH7A1, ALKBH7, ALYREF, ANAPC11, ANAPC16, ANK3, ANP32A, ANP32B, ANP32E, AOPEP, APEX1, APRT, ARHGEF40, ARID1A, ARL5B, ARL6IP4, ARLN, ARMCX6, ARPC1A, ASAP1, ASPM, ATP5MC2, ATP5MC3, ATP5MG, ATP5MJ, ATP5PB, ATXN2L, B2M, BABAM1, BACC1, BANF1, BCAT1, BCL2L12, BCL7C, BCLAF1, BDH2, BIN1, BIRC5, BLMH, BMP4, BMS1, BOC, BOD1, BRIX1, BTF3, BUB3, C11orf58, C12orf57, C14orf119, C19orf53, C1QTNF4, C1orf54, CACYBP, CADM1, CALD1, CAST, CBX1, CBX3, CCDC25, CCDC34, CCDC80, CCNB1, CCNB1IP1, CCNB2, CCND2, CCNG1, CCS, CCT2, CCT3, CCT4, CCT5, CCT8, CD164, CD24, CD320, CD81, CDC26, CDC37, CDC42EP4, CDC42EP5, CDCA4, CDH11, CDK1, CDK4, CDK6, CDKN3, CDT1, CENPF, CENPH, CENPK, CENPM, CENPN, CENPU, CENPX, CFAP68, CFL1, CHAF1A, CHD3, CHD4, CHMP2B, CHRAC1, CIB2, CKAP2, CKLF, CKS1B, CKS2, CLMP, CLSPN, CLTA, CMSS1, CMTM3, CNBP, CNN2, CNPY3, COL11A1, COL2A1, COL3A1, COL4A2, COL5A2, COMMD4, COPS2, CORO1B, COTL1, COX5A, COXFA4, CPED1, CPSF3, CPSF6, CRABP1, CRABP2, CREB5, CREM, CRTAP, CSDE1, CSE1L, CSRP2, CTDSP2, CTDSPL, CTNNBIP1, CTSC, CXCL12, CYB5A, CYBA, CYC1, CZIB, DAB2, DACT1, DACT3, DBF4, DCP2, DCTPP1, DCXR, DDR2, DDT, DDX18, DDX39A, DDX46, DECR1, DEF8, DESI2, DGUOK, DHCR24, DHX9, DICER1, DMAC1, DMAC2, DNAJC15, DNAJC21, DNMT1, DPH3, DRAP1, DSE, DTYMK, DUT, EBPL, ECHS1, ECI1, EDNRA, EEF1A1, EEF1B2, EEF1D, EEF1G, EFNA4, EIF3B, EIF3D, EIF3F, EIF3G, EIF3H, EIF3K, EIF3L, EIF3M, EIF4A1, EIF4B, EIF4E2, EIF4EBP1, EIF4H, EIF5A, ELOVL5, ELP5, ELP6, EMILIN1, EML4, EMP2, EMP3, ENO1, ENY2, EPB41, EPB41L2, ETFA, EVA1B, EWSR1, EXOSC3, EXOSC7, EXOSC8, EXOSC9, EXTL2, FAAP20, FABP5, FADS1, FAM162A, FAM32A, FAP, FARP1, FAU, FBL, FBN1, FBN2, FBXO17, FDFT1, FDPS, FERMT2, FGFR1, FHL2, FHL3, FIBP, FILIP1L, FKBP10, FKBP4, FKBP7, FLNB, FN1, FNTA, FOSB, FOXO3, FOXP1, FOXP4, FRG1, FRZB, FSCN1, FSTL1, FTL, FUNDC2, FUS, FXR1, FZD2, FZD7, GAPDH, GAS1, GCHFR, GINS2, GLRX3, GLRX5, GMNN, GNAS, GNG10, GNG11, GNG5, GNL2, GNL3, GNPDA1, GPATCH4, GPC3, GPN3, GPX8, GSTO1, GTPBP6, GTPBP8, GYPC, H2AJ, H2AX, H2AZ1, H2AZ2, H3-3A, H4C3, HADH, HADHA, HAUS1, HDAC1, HDAC2, HDGF, HEBP2, HELLS, HIGD2A, HIKESHI, HILPDA, HMCN1, HMGA1, HMGA2, HMGB1, HMGB2, HMGB3, HMGN1, HNRNPA0, HNRNPA1, HNRNPA2B1, HNRNPA3, HNRNPAB, HNRNPC, HNRNPD, HNRNPDL, HNRNPH1, HNRNPM, HNRNPU, HOMER3, HOXA10, HOXC9, HSD17B10, HSP90AB1, HSPA9, HSPD1, HSPE1, IDH2, IDH3B, IER5L, IFITM2, IFITM3, IFNGR2, IFTAP, IGDCC3, IGF2, IGF2BP1, IGF2BP2, IGF2BP3, IGFBP4, IGFBP5, IL11RA, ILF2, ILF3, ILK, IMPDH2, IRX3, ISG15, ISOC1, ISOC2, ITGB1, ITGB3BP, ITM2C, JUN, KCTD12, KDELR2, KIF20B, KIF22, KPNA2, KPNB1, KYAT3, LAMTOR1, LAPTM4A, LAPTM4B, LDHA, LDHB, LIMA1, LIMCH1, LIMD2, LITAF, LIX1, LMO4, LPIN2, LPP, LRP6, LRRC17, LSAMP, LSM3, LSM5, LSM6, LSM7, LSM8, LUC7L, LY6E, LZTS2, MACROH2A2, MAD2L1, MAGED2, MAGOH, MAGOHB, MAP4K4, MCM2, MCM3, MCM4, MCM5, MCM7, MDFI, MDK, MED6, MEIS1, MEIS2, MEST, METAP2, METTL9, MEX3B, MFAP4, MFGE8, MGMT, MGST1, MIF, MIS18A, MIS18BP1, MLEC, MMAB, MMP2, MND1, MPDU1, MPLKIP, MPST, MRPL10, MRPL11, MRPL14, MRPL15, MRPL16, MRPL21, MRPL22, MRPL37, MRPL40, MRPL47, MRPL48, MRPL51, MRPL52, MRPL9, MRPS14, MRPS15, MRPS17, MRPS18A, MRPS18C, MRPS34, MRPS9, MRTO4, MT-ND1, MTA3, MTF2, MTG1, MXRA8, MYADM, MYH10, MYL12A, MYL6B, MZT2B, NAA38, NAA50, NACA, NANS, NAP1L1, NAP1L4, NASP, NBDY, NBEAL1, NDUFA10, NDUFA6, NDUFA9, NDUFAF2, NDUFB6, NDUFB9, NDUFS4, NDUFS5, NEFM, NET1, NFKBIA, NHERF2, NHP2, NIP7, NKTR, NME1, NME2, NME4, NONO, NOP10, NOP53, NOP56, NOP58, NOPCHAP1, NPM1, NPM3, NR2F2, NR2F6, NRIP1, NRP2, NSA2, NSMCE4A, NT5DC2, NTAN1, NTHL1, NTPCR, NUB1, NUCKS1, NUCLEOLIN, NUDT1, NUSAP1, NUTF2, NXT1, OAF, OARD1, ODF2L, OLFML3, ORC6, OSBPL9, OSTC, OXA1L, PA2G4, PABPC1, PABPC4, PAICS, PAIP2, PARVA, PBX1, PCBP1, PCBP2, PCDH18, PCDH7, PCLAF, PCNA, PCOLCE, PDCD5, PDGFRA, PDIA6, PDLIM4, PEG10, PFN1, PGK1, PHACTR2, PHB1, PHB2, PHF14, PHF6, PIGC, PIN4, PITX1, PKDCC, PKIB, PLEKHO1, PLIN2, PLK2, PLPP3, PMPCA, PNN, PNRC2, POLD3, POLE3, POLR1D, POLR1F, POLR1H, POLR2A, POLR2C, POLR2E, POLR2F, POLR2H, POLR3K, POP7, POSTN, PPIA, PPIE, PPIF, PPIH, PPIL1, PPP1CA, PPP1CC, PRDX6, PRIM1, PRMT1, PRPF38B, PRRX1, PRRX2, PSMA2, PSMA3, PSMA5, PSMA6, PSMB2, PSMB4, PSMB5, PSMB7, PSMC4, PSME2, PSMG1, PTBP1, PTGR1, PTMA, PTTG1, PUM3, PXDN, PYCR1, QDPR, QPRT, RAB13, RAB32, RAB34, RACK1, RAD21, RAE1, RAI14, RAMP2, RAN, RANBP1, RARRES2, RBBP7, RBFOX2, RBM8A, RBMS1, RBMX, RBP1, RBPMS, RBX1, RCC2, REC8, RESF1, REST, REXO2, RFC2, RFC4, RFLNB, RFXANK, RGS2, RHOBTB3, RNASEH1, RNASEH2C, RND3, RNF114, RNF7, RNPS1, ROR1, RP9, RPA3, RPL10, RPL10A, RPL11, RPL12, RPL13, RPL13A, RPL14, RPL15, RPL17, RPL18, RPL18A, RPL19, RPL21, RPL22, RPL22L1, RPL23, RPL23A, RPL24, RPL26, RPL27, RPL27A, RPL28, RPL29, RPL3, RPL30, RPL31, RPL32, RPL34, RPL35, RPL35A, RPL36, RPL36A, RPL37, RPL37A, RPL38, RPL39, RPL4, RPL41, RPL5, RPL6, RPL7, RPL7A, RPL8, RPL9, RPLP0, RPLP1, RPLP2, RPP30, RPS10, RPS11, RPS12, RPS13, RPS14, RPS15, RPS15A, RPS16, RPS17, RPS18, RPS19, RPS2, RPS20, RPS21, RPS23, RPS24, RPS25, RPS26, RPS27, RPS27A, RPS28, RPS29, RPS3, RPS3A, RPS4X, RPS4Y1, RPS5, RPS6, RPS7, RPS8, RPS9, RPSA, RRM1, RRM2, RRP15, RRP7A, RSL1D1, RSRC1, RTCB, RTRAF, RUNX1T1, RYBP, S100A11, S100A13, SAE1, SAMD11, SAMM50, SCUBE3, SEC11A, SELENOH, SEM1, SEPTIN10, SEPTIN11, SEPTIN6, SEPTIN9, SERBP1, SERP1, SERPINB6, SERPINF1, SERPINH1, SET, SF3A2, SF3A3, SFRP1, SH3BGRL, SIGIRR, SIVA1, SKA2, SKIL, SLC25A1, SLC25A3, SLC25A5, SLC25A6, SLC38A2, SLC39A1, SLIRP, SLX9, SMAD2, SMARCB1, SMARCC1, SMARCE1, SMC2, SMC3, SMC4, SMIM7, SMS, SNRNP70, SNRPA, SNRPA1, SNRPB, SNRPB2, SNRPC, SNRPD1, SNRPD2, SNRPE, SNRPF, SNU13, SNX2, SNX5, SPAG7, SQLE, SRM, SRP72, SRSF1, SRSF10, SRSF11, SRSF2, SRSF3, SRSF7, SSBP1, SSBP3, SSR2, SSR3, SSRP1, ST13, STIP1, STMN1, STOML2, STRA6, SUDS3, SUGT1, SUPT16H, SUPT4H1, SVBP, SYNCRIP, TAF11, TAF12, TAF9, TAGLN, TBPL1, TCEAL8, TCEAL9, TCF12, TCF7L1, TCF7L2, TCOF1, TCP1, TEAD2, TENM3, TES, TGFBI, TGS1, TIA1, TIMM10, TIMM13, TIMM17B, TIMM22, TIMP1, TKT, TLE5, TLN1, TMED1, TMEM141, TMEM14C, TMEM167A, TMEM223, TMEM256, TMEM258, TMEM97, TMEM98, TMPO, TMSB10, TNS3, TOMM20, TOMM22, TOMM40, TOMM5, TOMM6, TP53I3, TPI1, TPM1, TPM2, TPM3, TPM4, TPRKB, TPT1, TRA2B, TRAPPC2L, TRIM28, TRIO, TRIOBP, TRMT112, TRNAU1AP, TSC22D1, TUBA1B, TUBA1C, TUBB4B, TUBB6, TWIST1, TXN2, TXNDC17, TYMS, U2SURP, UBA52, UBE2C, UBE2D3, UBE2I, UBE2L3, UBE2N, UBE2T, UBE2V1, UBXN1, UCHL3, UFC1, UGDH, UNC5B, UPF3A, UQCC2, UQCRH, USP1, UTP11, UXT, VAPB, VCAN, VCL, VCP, VEGFB, VPS51, WASF2, WBP11, WSB1, XPO1, XRCC5, XRCC6, XRN2, XTBD1, YAP1, YBX3, ZC3H13, ZFHX3, ZFHX4, ZMIZ1, ZMYND8, ZNF207, ZNF281, ZNF511, ZNF618, ZNF827, ZNRD2, ZWINT
